Paper: PMC11523606
Gene lists read by software from the paper's tables and supplementary files (Rummagene). Names were converted to human gene symbols, whatever the organism studied; row order is not kept.

Column: 12884_2024_Article_6919.nxml-Table_1-Gene_name
Genes (51): RYR2 PROS1 LBP HRG FBLN1 CRP FLG2 PIP LAMA4 PSG2 ORM2 SERPINC1 CFHR4 CFH CD5L HRNR TPM1 ITGB1 C4BPB WDR1 TPM4 PSG5 GAPDH VCAM1 FCGR3A PON1 PRG4 ORM1 SPTB THBS4 THBS1 ADIPOQ TTR CSH2 CLU AFM KPRP GPX3 CETP HPX RNF213 ZNF77 CD14 KRT17 PEPD HBB NID1 ENO1 PZP RAB1B PF4

Column: 12884_2024_Article_6919.nxml-Table_2-Gene_name
Genes (37): PSG3 C7 PRSS1 ITIH1 LTF KRT14 CD5L HABP2 SHBG KRT2 CLU A1BG FGB FGA FGG KIF16B PROS1 C9 HBA1 LRG1 C8B KRT1 CFH SERPIND1 RASSF9 HPX NAA20 AMBP PSG9 SACS JCHAIN PKM C3 LPA DCDC1 ITIH4 SERPINC1

Column: 12884_2024_6919_MOESM3_ESM.xlsx-Sheet5-Unnamed_1
Genes (402): TUBB1 THBS1 BPIFC SAA1 PLTP MACF1 EFEMP1 ORM1 F10 CASP14 PLXNA3 PAPPA TTF2 RBP4 HSP90AA1 KRT6B CTSD PON3 HBD APOC1 LCAT TTN SAG PARVB SPP2 DCD PSG9 C1QB UBR4 CGB1 PLB1 TNC ITGB1 PIP C1S SERPINA1 BRWD1 C5 DNAH2 CPN2 TDRD3 UBE2Q1 SPEF2 TGFBI LONRF1 HLA-B DBH C8B SERPING1 ACTC1 PSG5 ARID5B PLEK ENO1 SLC4A1 TGM1 RDH11 CORO1C F7 CDC5L PCYOX1 BTD GAPDH PON1 SATB1 SYDE1 PROS1 EGFL6 STAB1 SPTBN5 RELN WDR1 ZNFX1 KRT16 TXN APMAP LYZ PDIA3 KRT17 EPB41 SRCAP S100A9 FBLN5 DCDC1 IGLL1 ITIH1 BCAP29 CETP C1R CPXM2 APOL1 CD14 CRP AZGP1 CNDP1 MYH9 OLFM1 TPM4 VPS54 C1RL KLKB1 PRDX2 CD36 FGB TBC1D1 CFHR2 KRT18 PRDM9 CSH2 KRT2 C4BPB OBSCN APOD FLNA AHSG CFHR1 IGLL5 APOM TTR TLN1 CFH CLU THBS4 MPIG6B ALB MASP1 APOF MYL6 LOC102724971 RBM12B CHN2 CAT FCGR3B ACTN1 PPP4R1 F2 PSG2 KRT6A VNN1 QSOX1 ENPP2 ECM1 DSG1 LPA COL6A3 F13A1 BCHE SRRD RNPEPL1 FUCA2 A1BG UBE2D3 ADIPOQ JCHAIN LBP HSPG2 C3 ARID1B C4BPA C4B LAMA4 FGL1 LRP1 LUM GSN F5 TUBB HP PROZ AFM CFHR4 MMP2 SERPINB3 GC RAP1B FCN2 RAB1B HRNR CDH5 TFRC C7 SERPINA10 HSPA2 YWHAE FLG2 REV1 CD5L HBB PSG3 MMRN1 ALMS1 MAST2 CD44 HMGXB4 SERPINC1 ZNF77 SERPINF2 PSG4 ABCA13 TGM3 MYH2 CPN1 SAA2-SAA4 OIT3 CFI CALML5 MST1 AMBP MYL12A HSP90B1 TF BRF1 ASAH1 DPP4 SYTL2 COLEC10 GPLD1 CAPN1 ITGA2B FN1 SHBG HLA-A HSPA5 DNM1L SERPINA7 KPRP COMP PLEC C8A OGDHL ATP5F1A ITGB3 SERPINA5 HABP2 ASTN2 PSMB1 F9 TUBA4A PSG1 MMP9 C4A CAMP CHADL POSTN ORM2 PRG2 MAN1A1 ATRN MMRN2 RNF175 KRT8 KRT9 APCS APOA2 F11 APOC4 EHBP1L1 SPTA1 C1QC HBA1 RAB27B VCL TUBA8 GP1BB PRKDC PHLDB1 PGLYRP2 CATSPER4 SERPINA3 TNXB APOA5 APOC3 NOTUM HRG NID1 HPX RNF213 S100A8 LGALS3BP IGFBP3 PKM JUP SERPINA6 IGFALS F12 ITIH4 GP9 MEGF8 KRT5 CFP MTCL2 FBLN1 FGG CAVIN2 KPLCE SEL1L2 ADAM12 KRT14 SPECC1 DNAH12 UBE4A TPM1 A2M CFAP210 APOH CCDC88B VPS13C SERPINF1 FERMT3 SELENOP HGFAC GP5 VCAM1 LIMS1 ADARB1 VTN FETUB CLEC3B PIGR SERPINA4 BLTP1 ILK PCSK9 YWHAZ MAN2A1 PZP CFHR5 ANPEP COLEC11 C8G LTF SRC INPP5D PROC APOA4 TPM3 PPL LCP1 SPTB C2 RRM2B ITIH3 KRT77 SNRNP200 APOE DSP LDHB ANXA2 MYH15 FGA VWF CPB2 AGT LRG1 C9 CAPZB CIT PSG6 PEPD PRDX6 SERPIND1 FCN3 PLG F13B CNTRL VCP ANGPTL6 SLC14A2 APOA1 UBR5 C6 PKD1 KRT78 PRG4 CRTAC1 ADAMTS13 NPHP3 KRT80 KRT1 PKP1 KNG1 KRT71 ANK1 C1QA CA1 MASP2 DSC1 POP1 APOB PF4 KRT10 IDH3A H1-4 MSH2 FCGBP CP ITIH2 HPR STOM MBL2 MYO9A UROC1

Column: 12884_2024_6919_MOESM3_ESM.xlsx-Sheet5-Unnamed_2
Genes (374): DBH APOM HSP90B1 NOTUM FGB APOC3 ALS2CL LDHB SHBG MMP9 PF4 VASN CDH5 IGLL1 HBA1 SERPINA10 DCDC1 IDE HPR CAMP FLNA FBLN1 ENG FUCA2 C8G F13A1 PROZ KRT2 ENPP2 NPHP3 SCMH1 FN1 YWHAE COMP KNL1 FCGBP SERPINA7 APOC4 ADGRG6 UBE2Q1 CRTAC1 DGCR6 HSPA5 ITPR1 MAN1A1 ITIH3 RAP1B ITLN1 SAA2-SAA4 LUM AOC1 APOB MYO1H APOC1 PROC CA1 TUBB APOH SPEG VTN MTERF3 ANKRD62 SBSN KRT16 LPA KRT14 APOD MASP2 EXOSC8 DCD LOXHD1 LRP1 HSPA8 KRT5 DNAH10 EXT2 IGFALS CETP HBD DNAJB11 KRT13 SPTA1 C1QB RBP4 HEATR5A SERPINF1 F7 KRT9 LGALS3BP SPARC NCSTN ISLR SERPING1 CFH CPB2 F11 C4A TFRC SELENOP MYH9 FCN2 FERMT3 ADH1B C8B ANPEP APOA4 UTRN PKM MMRN1 PPP2R1B TPM3 CD44 COL12A1 PRG4 CFHR2 KRT6A PSG11 SRCAP PLA2G7 MST1 CHL1 PSG3 IGLL5 CFHR1 F9 TF QSOX1 CLASP1 KRT6B VCAM1 LAMA4 C7 OLFM1 HGFAC H4C1 SERPINB3 C1R HPX KRT1 PLG ITIH2 VNN1 ENO1 VCL SERPINB2 ADAMTS13 SERPINF2 ALB F13B C4B LTF SERPINA4 PSG2 HRG F5 ASH1L H6PD MCAM APOE CLEC3B CP CNTRL C4BPA F12 PARVB PIGR PLEK SEPTIN3 HRNR KNG1 BCHE VPS54 FGL1 SPARCL1 ANXA2 SELL ZNF77 BMP1 C2 CALML5 ITIH4 CXXC1 CLU ITIH1 DSP PDE10A C1RL LYZ CPN1 SERPINA3 COL6A1 CFP S100A7 MAN2A1 F2 CAT SPTBN1 PCSK9 ADIPOQ INTS3 LOC400499 GP1BB PON1 TNXB FLG2 YWHAZ CFHR5 SPP2 KRT80 AASDH TTR VWF A2M THBS1 LCAT CSH2 MPO HABP2 KRT10 PROS1 PON3 RYR2 CNDP1 HBB AZGP1 PSG9 PDIK1L BTD APMAP GP5 SLIT2 FAM20C APOA2 C1QA ANGPTL3 SERPIND1 APOA1 ORM1 CCDC110 FCN3 IGHMBP2 LNPEP LRG1 KALRN FGG CEP112 AGT ATRN ADAM12 PCYOX1 AMBP APOA5 PLTP COL6A3 POSTN TLN1 PIP C3 GSN FCGR3A SERPINA6 TGFBI NID1 SLC4A1 APCS GANAB PZP SAA1 CDC42BPA FGA NAGLU SERPINA1 BUB1 DNAH2 TUBA1B CPN2 CFI JCHAIN ITGA2B CHPF2 PSG5 C8A AHSG ACTR2 ITGB3 APOL1 LONRF1 ACTB CD163 THBS4 CRP KRT78 FBLN5 ACTN1 STOM TTN C20orf144 KRT17 PLB1 SPTB KDM3B KRT77 FETUB MASP1 HLA-A TXN C6 PRG2 SHANK1 PPP4R1 PSG6 ORM2 DLG4 RP1L1 AFM TCOF1 HP PSG4 GPLD1 RNGTT GAPDH CD5L C1QC TUBB1 C4BPB CD14 LCMT2 PEPD DCAF1 IDH3A MYO9A MMP2 EFEMP1 BPIFB1 TUBA4A HSPG2 PSG1 PAPPA C1S S100A9 TNC CFHR4 UBE4A APOF MBL2 LCP1 LAMB1 PGLYRP2 C5 UBA52 JUP KPRP SERPINC1 S100A8 A1BG LBP C9 ECM1 CTSD PATJ RELN ITGB1 NPR1 GC DYNC1H1 MYH15 DSG1 IGFBP3 DSC1 F10 CASP14 LYVE1 SERPINA5 PPP1R37

Column: 12884_2024_6919_MOESM3_ESM.xlsx-Sheet5-Unnamed_3
Genes (177): HBA1 PBRM1 C1RL A2M C4BPA LOC102724971 FGL2 AZGP1 C8A F10 SAA2-SAA4 KRT77 ITIH4 C1QB CP RBP4 ART4 C1QC XPO1 ITIH2 IGLL5 ITIH1 SERPINA1 KRT14 SERPINA3 LCAT F12 AHSG APOE HPX SACS PLG CNDP1 APOH AGT A1BG F5 C8G C1S HGFAC FN1 VWF COPB2 PRG2 CPN2 C5 ITIH3 APOF SERPINF1 C7 C6 TTN BTD KRT9 APOC4 C9 PRSS3 C2 DNAI7 LPA VPS54 BLTP1 C4B_2 HPR AFM IQGAP3 KRT2 PTPRN2 KRT16 PZP LTF OSBPL5 MYH1 F13B AP4B1 AMBP FBLN1 F2 CFHR1 SHBG FGB KRT10 APCS PRSS1 FCGBP DCD CLU CD5L KIF16B APOC1 PLPP7 ACTG1 APOL1 UBA52 SELENOP PLTP DCDC1 FGG HBB ORM1 ORM2 KTN1 JCHAIN LUM KRT5 PSG9 PPARA KNG1 KRT6A HABP2 SERPINA6 HRG APOA4 IGFBP3 PON1 PROS1 CFI ATRN ALB IDH3A CFH KRT17 C4A TTR SERPIND1 F9 FEM1C APOD NAA20 HBD FCN3 SERPINA7 RASSF9 TF SERPING1 PSG5 C1QA VTN GPLD1 PSG4 KMT2D C8B DSP MCM9 HP GC APOM PGLYRP2 APOC3 APOA1 ITPR1 SERPINC1 CPN1 MLPH KRT1 GSN MTMR7 TSSK4 ECM1 LRG1 CLEC3B KRT6B SERPINF2 FGA PLXDC2 C4BPB LGALS3BP APOA2 C3 QSOX1 SERPINA4 C1R APOB IGFALS PSG1 JUP CPB2

Column: 12884_2024_6919_MOESM3_ESM.xlsx-Sheet5-Unnamed_4
Genes (202): LOXHD1 SERPINA7 SERPINA4 C4B PZP LGALS3BP HPR C5 CFHR2 GPLD1 FBLN1 CKB IGLL5 PCNT KRT2 HBA2 F10 FCN3 S100A8 GC AMBP JCHAIN GAPDH PSG3 KRT10 TTN KRT16 SLC9D1 KRT78 TUBB4B KRT14 CLU PRG4 CPN1 C1QA LRG1 LGALS7 APOL1 THBS1 ALB KRT1 F9 PPARA FGG SERPINA1 SERPINA6 PLG HSPA2 ECM1 TSSK4 SERPINA2 PRSS3 APOC4 A1BG APOB APOD AZGP1 TUBA4A C9 SAA1 ORM1 A2M PKP1 CD44 FGB LCAT CPN2 WDR27 KRT5 BTD APOC1 TSEN2 LPA AHSG ORM2 PON1 SHBG SERPINF1 MGA ACTG1 KRT6A SAA2-SAA4 HPX FCGBP GSN CNDP1 KNG1 TCHH MASP1 MELK C4BPB INTS6L CFHR1 APOM CPB2 KRT9 PKM KRT6B PIGR PSG4 MASP2 APOH SERPING1 IGFBP3 HBA1 AGT C3 ITIH3 PGLYRP2 CP TTLL3 IGFALS LCP1 C1QB ITIH1 ITIH4 PRG2 ABCB6 NDUFV2 PAPPA MYCBP2 HBB TRANK1 PSG1 SPG11 FGA SERPINA3 DSP C1QC CFI BDP1 SERPIND1 PROS1 C4A C2 LUM SERPINB3 F2 C6 C7 CETP C4B_2 HRG F13B QSOX1 C8G PRDX2 PSG9 KLKB1 F5 APOA4 C1RL CFP MBP APOC3 VTN CD14 TTR ART4 IDH3A CSH2 C4BPA CLEC3B C1S CD5L SERPINC1 SERPINF2 MST1 APOA2 DPYSL2 APOE PROZ AFM SERPINA10 TRAP1 VWF KRT77 HP TUBA1C FN1 APCS PCYOX1 F12 H4C1 CFH FETUB C1R C8A ITIH2 PLTP HABP2 MBL2 APOA1 ATP5F1B LGALS7B RBP4 UBC TF RBFOX1 ATRN TGFBI NUDT6

Column: 12884_2024_6919_MOESM3_ESM.xlsx-Sheet5-Unnamed_5
Genes (284): MMP2 CETP KRT6A PROC NID1 HPX CNTRL PSG5 HSP90B1 JCHAIN CRTAC1 MASP1 ENPP2 TUBB1 DSC1 FGG CFHR1 COMP ITIH2 PF4 ALB BTD POSTN F13B MBL2 ADAM12 KRT9 MMP9 PON3 RAP1B IGLL5 APOD HP KRT78 SLC4A1 ACTN1 CD5L ITGB1 C1QC PCSK9 APOC1 SPTB TLN1 KRT16 SERPINA5 CPN1 TUBA4A UBE4A APOE YWHAZ KRT5 LUM CLU PSG1 HABP2 PAPPA TF CALML5 TNC CRP DSP SERPING1 C5 IGLL1 SERPINA3 PSG9 EFEMP1 LGALS3BP VPS54 APOF GP1BB C9 KPRP F7 SERPINA10 F10 KRT17 IDH3A PSG3 IGFBP3 KNG1 CFHR5 YWHAE CAT OLFM1 FERMT3 HRNR CPB2 APOH C1R CSH2 C4A LDHB FBLN5 LONRF1 C1RL APOA5 C8A APOA2 CPN2 SPP2 SAA2-SAA4 RBP4 MST1 ENO1 LCAT FCN2 ITGA2B FCGBP C4BPA ANPEP CFHR4 PSG6 UBE2Q1 F12 ITIH3 CDH5 C2 FETUB HSPA5 THBS1 CA1 RELN ITIH1 LRG1 S100A9 C6 TFRC C1QA APOA4 FN1 APCS CFH DCDC1 HGFAC GSN FLG2 PSG2 SELENOP APMAP HSPG2 LCP1 APOC3 NOTUM FGA KRT10 PGLYRP2 CFI F2 TTN FUCA2 SERPINA1 CNDP1 C1S FCN3 ITGB3 PROS1 CTSD THBS4 C3 MYO9A CAMP A1BG GC ORM1 SERPINA7 MYH9 PKM ATRN C4BPB MYH15 AMBP SAA1 KRT80 VTN PSG4 TNXB CD14 CFP TTR SPTA1 HBA1 F9 MAN1A1 DBH TPM3 PLTP ANXA2 TUBB FLNA CASP14 CFHR2 PEPD PON1 F13A1 SERPINA6 MASP2 S100A8 LTF HPR ZNF77 KRT1 AGT SRCAP C8B LBP FGL1 PARVB KRT2 LPA FBLN1 HRG C8G BCHE SERPIND1 APOC4 COL6A3 VCAM1 CP VNN1 HLA-A SERPINF1 SERPINB3 F11 C4B PLB1 HBD PRG4 CD44 ECM1 A2M PLG ADAMTS13 PRG2 PCYOX1 KRT6B STOM CLEC3B KRT77 APOA1 LAMA4 APOL1 FGB DCD NPHP3 PROZ SHBG IGFALS F5 PLEK HBB SERPINF2 DNAH2 AZGP1 SERPINC1 C7 APOB QSOX1 PIGR GPLD1 VCL PIP AFM AHSG PZP LYZ TGFBI SERPINA4 C1QB ITIH4 GAPDH LRP1 KRT14 TXN APOM VWF ADIPOQ PPP4R1 GP5 DSG1 ORM2 MAN2A1 JUP MMRN1

Column: 12884_2024_6919_MOESM3_ESM.xlsx-Sheet5-Unnamed_6
Genes (138): FGA IGLL5 HBA1 SERPINA7 CFHR1 CD5L C4A LUM FCN3 APCS KRT2 PRSS3 IDH3A F13B APOA1 GSN APOC4 VTN C5 APOC3 CLU SHBG CFI FGG ORM1 AHSG APOD HRG PZP C4BPA TF RBP4 A1BG C1R KRT14 DSP PLG PROS1 APOM KRT77 AZGP1 F12 TTN F9 FN1 APOH TTR SERPIND1 C4BPB C9 A2M CP F10 AGT C1QB HPR C1RL C1S ECM1 HP ALB SERPINF2 PRG2 KRT1 CPN2 PPARA ITIH2 APOA2 PSG4 CPN1 LRG1 CNDP1 ORM2 AFM KNG1 C1QA LPA SERPING1 SERPINA1 SERPINA6 PLTP IGFBP3 TSSK4 APOA4 GC F2 PSG9 APOE KRT6A VWF ART4 CPB2 F5 SERPINC1 APOL1 C7 HPX C8A KRT6B APOB KRT10 KRT5 SERPINA4 HBB GPLD1 ATRN SERPINA3 C3 C1QC KRT9 CFH APOC1 ITIH1 SERPINF1 FBLN1 C6 AMBP C2 FCGBP C4B_2 ITIH3 PON1 BTD PSG1 KRT16 PGLYRP2 SAA2-SAA4 C8G LGALS3BP IGFALS FGB LCAT ITIH4 CLEC3B HABP2 ACTG1 JCHAIN QSOX1

Column: 12884_2024_6919_MOESM3_ESM.xlsx-Sheet5-Unnamed_7
Genes (132): CLEC3B CP PSG4 C8G ALB ATRN ITIH4 SERPINA1 CFH SERPINA3 CD5L SHBG PLTP C3 KNG1 CFI IGFALS HBB SERPINC1 GC C7 PGLYRP2 APOD LCAT RBP4 AGT C1S APOL1 KRT14 C4A FN1 APOA2 IGLL5 KRT2 SERPINA7 FCGBP PRG2 C1QC APOC1 ITIH2 BTD IDH3A HABP2 CFHR1 ORM2 F9 PLG APOC4 CLU CPN1 FCN3 C4BPB F2 LGALS3BP ITIH1 FGA GPLD1 VWF SERPINA6 GSN C6 KRT77 LPA AZGP1 C5 FGB APOH SAA2-SAA4 VTN SERPINF2 PON1 CNDP1 F10 C1R TTN HPX KRT9 C4BPA LRG1 HPR F5 ECM1 C1QB HP KRT16 IGFBP3 SERPING1 APOA4 KRT1 HBA1 KRT6A C2 PROS1 SERPINA4 AHSG PSG1 F13B TF C9 APOC3 KRT10 KRT6B CPN2 SERPIND1 CPB2 F12 APOE HRG FBLN1 LUM JCHAIN DSP PSG9 APOB ITIH3 PZP A2M C8A TTR C1RL APOA1 ORM1 APCS APOM SERPINF1 FGG KRT5 C1QA AFM AMBP QSOX1 A1BG
